Gene lists read by software from the paper's tables and supplementary files (Rummagene). Names were converted to human gene symbols, whatever the organism studied; row order is not kept.

Genes (12): NSD3 CKB SCAND1 GADD45G GABRP ADAM9 DUOX2 CXCL5 ITGB6 BIRC3 ADAM28 RAB11FIP1
Column: CAM4-12-10961-s001.docx-0-Gene
Caption: As shown, we found that NSD genes were differentially expressed in different stages (Figure **S1**)  Data S1  Click here for additional data file

Genes (144): LYZ CCL20 SEMA3C UGT2A3 SLFN5 ADD3 ABHD2 YAP1 SACK1B NEK7 LRIG3 MZT2B OAS3 TNFAIP2 NICOL1 ATP10B MET CCDC85B SLC34A2 ZNF217 PLS1 EPS8 POF1B TRIM31 AHCYL2 ACSL5 CTSS PLBD1 PPP1R3B VSIG1 HNF4G GCNT3 VNN2 AHR PARP14 EHF PRRC2C TRIM22 SYNE2 ATP11B KLF5 SUCNR1 GBP4 CKB TNFRSF10A BIRC3 SAMD9 DUOXA2 IFI16 BAZ1A LAMA3 TCIM ACER2 PTPRC ADGRG6 MTMR11 CDCA7 CXCL9 SCAND1 CTXN1 IL2RG KITLG NSD3 KMT2E SMAD3 SELENOM VCAM1 PFKFB3 FOXQ1 KCNK5 SLC2A3 GABRP CXCL5 SMC4 RAB11FIP1 CORO2A OAS2 UGT1A10 TMEM171 DDX60 HK2 EMB CRYBG1 APOL1 LIMA1 MGAM2 ADAM9 PROM2 ZFP36L1 ADAM28 KCNE3 XAF1 ITGB6 RESF1 CEACAM7 NOTCH2 PLEKHA2 NPDC1 GBP3 ADGRF1 MUC17 CLINT1 ITPR3 IQGAP2 EPHA3 NFAT5 MECOM SEL1L3 FER1L6 SINHCAF ASAP2 BAG4 MAP3K1 SLC40A1 DUOX2 TMC5 GIMAP2 ZNF770 ONECUT2 CAPN5 KAT6A MPZL2 COMTD1 ELF1 HIF1A GCAT CA12 APOL6 DENND4C SULT1B1 MBOAT1 SGPP2 VNN1 ABCC3 GCNT1 ARRDC3 INAVA ITGA2 GALNT3 CYP2C18 FGL2 GADD45G ERBB3 ANXA4
Column: CAM4-12-10961-s002.xlsx-diff-id
Caption: normalized against β‐actin by relative quantification (2−△△Ct) method. Primers used were listed in Table **S1**  Table S1  Click here for additional data file

Paper: PMC10225198
